Paper: PMC8662347
Gene lists read by software from the paper's tables and supplementary files (Rummagene). Names were converted to human gene symbols, whatever the organism studied; row order is not kept.

Column: Table1.XLSX-Sheet1-gene
Caption: Click here for additional data file
Genes (1229): CCL1, CBLC, CXCL17, STING1, BTC, ANGPT4, VTN, LTBP3, SCG2, MAPT, CAMP, GDF9, CCR4, SEMA4B, GFAP, PAK3, CDC42, LCN2, SORT1, CLDN4, CCL22, PF4V1, PGLYRP3, PMCH, NOX5, GPHA2, IL5RA, CCL23, FABP2, HDGF, ITK, PSMD14, PSMC3, S1PR1, IL31, MAVS, TMSB4Y, CCL4, TK2, APLNR, PIK3CD, MAP2K1, PTGS2, IL17F, PTH2R, NFKBIB, PSMD7, LCN6, CXCR4, PLXNA1, NPPA, IFNGR1, ADRB1, DAXX, IL18, BID, IL10, APOBEC3C, PTH1R, ICAM2, PSME3, CD86, UBXN1, HSPA1L, HLA-DQA1, GDF6, S100A8, RXRG, INSL6, MTNR1A, HSPA5, CCR9, CHP2, FCN2, PSMD6, CHIT1, ACVR1C, CD4, IL24, HLA-A, HLA-E, LCP2, EGF, FURIN, CD8A, LCN15, KRAS, PAK1, GDNF, ITGB2, RORB, CSF1, IL7R, IL20RB, PROC, NR0B2, RSAD2, VIP, PGR, SOCS3, LTBR, FOS, CRIM1, SH2D1A, UTS2, CMA1, PTPN11, HLA-DOB, MSTN, CCL20, CCL11, IFNG, TNFAIP3, TNFSF13, CALR, FGFR2, SERPINA3, GIP, RFXANK, NR2E1, TAP1, R3HDML, MARCO, CELA1, IFNB1, S100A1, AP3B1, ANGPTL7, TLR4, TNFRSF10A, F2R, LCN8, LTBP1, BST2, INSL3, FABP5, BPI, S100A11, IL33R, IL3, PTGER4, PIK3CG, AZGP1, AMHR2, MTNR1B, PLAAT4, TNFRSF25, PGC, CCL2, ECPAS, SEMA6A, LGMN, WFIKKN1, IFNE, CCL25, MICB, BMPR1A, INHA, HTR3E, NMBR, TEK, PIK3R2, ANGPTL6, CGB7, RORC, EDNRA, CRABP2, LGR5, FLT1, PSMD11, RFX5, TNFSF8, SFTPA1, NPR1, NOD2, THRA, BECN1, ULBP2, OSMR, ENG, IL18R1, GAST, GZMB, KCNH2, NCOR2, LCK, S100A13, TAFA3, ACTA1, VDR, TG, INSL5, GDF10, IFNA5, SSTR1, FIGNL2, NR4A3, DEFB126, CETP, ELAVL1, MLN, C5, HGF, IL15RA, CXCL3, AMELX, ANGPTL2, PTGDS, TNFRSF13C, BDNF, CCL17, HLA-DOA, LMBR1, IL22RA2, PLXND1, FABP3, ACVRL1, HSPA1A, DHX58, GRAP2, FGF5, GCGR, HTN1, NGF, TNFSF9, PPIA, BMP6, QRFP, EDN2, PLXNC1, IFIH1, SEMA4D, FGF8, PDF, NEDD4, MAPK1, HTR3A, DLL4, MASP1, FGF7, IL1RAP, RAET1E, FAM3C, CTSE, S100A12, HSP90AB1, MASP2, GCG, PTPN6, JUND, IL21, UCN2, TNFSF4, CD74, IL17D, TYK2, PTGFR, IL5, FGF2, PLCG2, ESR2, MPO, GAL, NFKBIA, OGFR, PROK1, CXCL10, LILRB3, ICAM1, ABCC4, PSMD4, ZC3HAV1, PDK1, CCR1, GDF2, IL10RB, SAA2, CMKLR1, IL22RA1, INS-IGF2, GLP2R, LEFTY1, CCL3, AKT3, ELN, GDF11, NRTN, NOD1, PI3, BMP8B, PLXNA2, NPPB, INHBA, SPP1, GMFB, PPBP, FGF22, PENK, CD1A, IL12A, BMP5, CR2, CD320, ESRRG, HFE, AVPR1B, IL27, PGRMC2, CXCL6, NODAL, CD48, RAF1, TNFRSF4, RLN3, NR5A1, TNFSF10, FYN, MIF, TXK, SPINK5, ACVR2A, ADIPOQ, CCRL2, OPRM1, BACH2, AVPR2, MMP12, MR1, WNT5A, GDF7, LAT, CCR7, PLXNB1, PPP3R2, IFITM1, NRG3, SEMA4F, TPT1, TNF, TNFRSF10B, TGFB3, FABP7, CST4, BRD8, HRG, TLR2, EPO, NFKB1, SLPI, TMSB15A, LBP, NRAS, NFYC, NFAT5, CD79A, TANK, ANGPTL5, HTR3B, CD209, S100A14, HNF4G, THBS1, PAK5, JAG2, CSPG5, TMSB4X, PCSK2, PAK2, FGF10, GNLY, AGTR2, CD247, CANX, PSMC6, SEMA5A, PSMD13, PDGFRB, PRLH, CCR3, PI15, CCR8, BPHL, AVPR1A, TACR1, S100P, DUOX1, GLP1R, FABP12, CSF1R, S100A6, FABP6, BRAF, PDGFB, SEMA4A, UCN3, SLIT1, KNG1, NTF4, NCR1, IGF1R, ARRB1, AHNAK, RLN2, PRKCA, TRAF3, NOX3, CCK, KITLG, CD72, EREG, MLNR, S100A9, MIA, ADAR, HLA-F, AKT1, PDGFD, VAV1, SCGB3A1, HLA-C, APOBEC3H, CCL26, FGF18, SEMA5B, PAK4, CACYBP, SEMA4G, TNFRSF11A, IL13RA1, SSTR2, IRF1, RAC1, HLA-DPB1, RAET1G, IL20RA, ILK, LOC102724971, CMTM4, GHRL, TIE1, NR1I2, LTB, TRIM5, OSGIN1, NMB, PLA2G2A, HNF4A, CDH1, ELANE, RARG, IL4, CNTFR, CTSG, OSTN, NFATC3, IL13RA2, SLIT2, LRSAM1, IL2RG, UNC93B1, IL1R2, NFYA, ARAF, CALCRL, CTSS, PDGFRA, PSMD10, HMGB1, OLR1, CMTM3, PLAUR, TXLNA, NR2F2, RNASE7, CCL7, PPP3R1, SEMA7A, IRF9, PRLR, SST, CRABP1, C3, ACVR1B, TNFRSF14, ROBO2, CCR6, TNFRSF1B, GHSR, HDAC1, RFXAP, DEFA3, ZAP70, PTK2B, ANXA6, PSMD2, TMSB10, TNFRSF8, FCGRT, INHBB, KLRC3, GBP2, LEAP2, FGF23, MICA, S100A7, FGF3, KLRC1, S100Z, ZC3HAV1L, PPP3CB, NOX4, AMBN, PSMC4, LEFTY2, SCTR, RNASEL, ADRM1, CCN1, BCL3, PPP3CC, CD244, TNFRSF19, NCK2, SDC2, LHCGR, ITGAV, MAP3K8, FGF1, IKBKB, APOM, ISG20L2, LYN, CBL, LIFR, DKK1, PDIA3, CASP3, TYMP, CCL18, SYTL1, COLEC12, A2M, RAC2, BMP4, IL26, HSP90AA1, CCL5, PRDX2, HCST, IGF2, CD40LG, TNFRSF13B, BMP2, ADM2, CCN2, IL1R1, IL17RB, IKBKE, XCL1, JAK2, MUC4, IL9R, FSHR, IL36R, HLA-DMA, LIF, RXFP1, CORT, NR6A1, BIRC5, FGA, AVP, SH3BP2, SEMA3C, REG1A, LTBP2, THRB, RBP2, EPGN, FGF13, IL3RA, MC1R, RBP5, IL17RD, XCL2, S100A2, CXCL1, FCGR2B, RASGRP3, FCGR3B, IRF7, IL6, PLXNB3, TNFSF14, VEGFA, CARD11, PSMC2, IL22, OPRK1, TPM2, HTN3, TFR2, MET, CREB1, C5AR1, FLT3, CMTM8, DEFA6, GUCA2A, NR1D2, TSLP, FGF14, IKBKG, CXCL13, NRG2, EDN3, CRLF3, CYBB, SYK, SLC22A17, ADM, S100A7A, SOS1, MAPK3, PMP2, PPARD, PIK3R3, GH2, ANGPTL4, EED, DEFB1, CHGA, JUN, CSF3R, ARTN, CX3CL1, VAV3, OSM, DEFB132, NENF, HMOX1, VAV2, RETN, IL21R, SHC4, SFTPA2, CSRP1, SDC3, GRP, LANCL1, NLRX1, TYROBP, CKLF, GSK3B, LIMS1, S100A5, PDCD1, CD3G, MYDGF, RBP1, WFDC2, SDC4, TAFA2, KLRD1, VIPR2, GRB2, TFRC, PPARG, LCN10, AGTR1, IL33, FGF19, TNFRSF9, GDF5, CD19, SOS2, EGFR, RABEP2, OPRD1, IL20, FGFRL1, MAPK14, NFATC4, IGF1, ADRB2, FAM3B, NCR3, IDO1, INPP5D, RARB, OPRL1, ACO1, IL27RA, CD40, SLC29A3, C8G, CD1D, PROK2, IL10RA, HSPA6, CD1E, TNFRSF17, STAB2, PLXNA3, PLXNA4, TAC1, FAS, CCL24, PGLYRP4, MAPK8, TAFA5, PTPRC, ADIPOR1, TMSB15B, KIR3DL2, S100B, PLSCR1, KIR2DL1, PTHLH, TNFSF11, DDX17, TLR3, GMFG, SAA1, OBP2B, AQP9, PTAFR, CSF2RB, CTSB, INHBE, CRLF2, EBI3, TNFRSF18, PRF1, NRP1, CXCL16, NFATC2, AGT, LTBP4, PIK3CB, CRHR1, IL2RB, VIPR1, NR1H3, IL17RC, RIGI, PTGER3, NEO1, IL17A, PTX3, LHB, SOD1, TNFSF15, SHC2, TUBB3, CCL14, KDR, GALR3, CALCB, FGF16, LMBR1L, GNRHR, HSPA2, PROCR, GH1, NOS2, DEFB118, CCL28, HSPA8, LYZ, IL6R, FGFR1, NR1H2, MX2, ERAP2, IL12RB1, PTK2, VEGFB, NFATC1, CALCR, JAG1, HAMP, CLEC4M, CBLB, RETNLB, LCN12, GNAI1, RORA, ULBP1, NR2C2, GRK2, IRF3, PYY, FLT4, EPOR, SOCS1, TMPRSS6, SLC10A2, PSMC1, LTA, AMH, GPR33, OBP2A, SEMA3B, GHR, FGF17, DES, CIITA, SECTM1, NR2C1, CXCR3, NRP2, SEMA3D, CDK4, IL6ST, TNFRSF11B, IL12RB2, HLA-DQA2, HCK, CER1, PDIA2, OASL, RHOA, TGFBR3, IL13, LGR4, RBP4, MUC5AC, IL23A, CLEC11A, CMTM7, NFYB, ITGAL, SEMA3G, BLNK, KIR3DL1, RLN1, IRF5, OXT, CAT, PRKCG, ROBO1, CCL8, NCK1, B2M, NR4A2, PSMD3, FGF20, RABEP1, HLA-DRA, ISG15, APOBEC3F, EDN1, CD70, TLR7, RARA, NPPC, TAPBP, MMP9, LCN1, MPL, CXCL2, PRKCB, NR0B1, TGFBR1, KLRK1, GPI, ECD, CXCL11, SP1, IGF2R, SERPIND1, TOR2A, VGF, CCL16, LCNL1, CTLA4, CTF1, PGLYRP2, CXCL9, HTR3C, PDYN, PPP3CA, CYSLTR1, SCT, PLAU, ORM1, KLRC2, TNFSF12, FPR1, NR1H4, MSR1, HLA-B, ACVR2B, APOBEC3A, PLCG1, CCL3L3, GDF15, CLCF1, CXCR5, FLT3LG, AKT2, ESRRA, XCR1, RNASE2, IL15, KLRC4, FGF4, IL2, SLC40A1, NRG1, HSPA4, GPR17, MX1, HJV, FCER1G, TLR8, IL1RN, GREM1, CNTF, CCR10, APOBEC3G, IFI30, IREB2, NFKBIZ, C3AR1, NR3C1, ORM2, CYLD, KIR2DL4, APLN, SLURP1, PIK3R5, CD8B, SHC1, NGFR, RXRA, RAET1L, RAC3, MAP2K2, THPO, CD28, SLC11A1, CXCL12, NR2F6, ULBP3, CSF3, BMPR2, PSMB8, TINAGL1, PDGFA, CX3CR1, IL11RA, REG3G, FGFR4, PSME1, CXCR6, TRIM22, PIK3R1, VIM, TGFB1, FAM3D, LRP1, VCAM1, KL, FCGR3A, LTB4R, CD3E, RXRB, ANGPTL1, CYSLTR2, SHC3, SH2D1B, NFKBIE, SEMA6C, JAK1, HLA-DRB5, SEMA3A, SEMA6B, TRH, RELA, RXFP3, NUDT6, STC1, IFNGR2, S100A16, RASGRP1, PDGFC, HBEGF, DUOX2, AEN, IL34, HLA-DMB, FGF11, IFNAR1, CD1B, IL11, TAP2, ZYX, STAT1, CHGB, TNFSF18, IL12B, ADA2, BMP7, CCR5, LGR6, PLTP, LECT2, NPY, DEFB124, INS, COLEC10, MBL2, LEP, ALB, APOH, TAFA4, FABP4, OAS1, CRIPTO, DEFA4, CSF2, TNFRSF10C, FGF12, GNRH1, PAEP, NCR2, IL23R, INHBC, RBP7, PRLHR, NRG4, ARG2, OGN, PLXNB2, PTGER2, UCN, GHRHR, PML, F2RL1, VEGFC, CD14, PRDX1, KLKB1, AZU1, UBR1, CCL4L2, IL7, GIPR, IGL, TBK1, ANGPTL3, MDK, PRTN3, MAP3K14, GREM2, CD81, BMP1, CCL19, INSL4, CSF2RA, DMBT1, TNFSF13B, SEMA4C, CRP, INSR, FGF21, BMPR1B, TNFRSF10D, TNFRSF12A, PSMD8, GHRH, RNASE3, IL2RA, SFTPD, AGRP, CSK, BTK, SSTR5, S1PR2, HRAS, CCL21, NOS1, TNFRSF21, AGER, PAK6, PCSK1, CHUK, NOX1, TRHR, TSHR, IL17RE, PGLYRP1, RELB, HLA-G, STC2, NAMPT, CCL15, CXCL5, PTGDR, ESRRB, CD79B, LTB4R2, SRC, TLR1, CMTM1, IL4R, LTF, BMP10, VEGFD, ADIPOR2, NR3C2, CRLF1, TRPC4AP, TAPBPL, IL18RAP, PSMC5, CMTM5, PTGER1, NR1I3, NR2F1, NTS, EDNRB, CRH, APOD, BMP3, SEMA3F, NR4A1, HLA-DQB1, GALR2, CD1C, MCHR2, ISG20, NR2E3, LPA, PF4, FGF9, ADCYAP1R1, TGFA, TGFBR2, OXTR, IFNAR2, PDGFRL, POMC, IL32, PRL, ESM1, FGR, CMTM6, FGFR3, HLA-DPA1, S100A10, ANGPT1, CCL13, SEMA6D, CD22, HSPA1B, TGFB2, TNFRSF1A, AREG, SDC1, BMP8A, CMTM2, ACTG1, TRIM27, IL16, LEPR, PPARA, PGF, UMODL1, CRHR2, ERAP1, CXCL14, CGA, SEMA3E, GALP, PSMD5, IL31RA, IL19, IL17C, MCHR1, ICOS, GDF3, BCL10, TEC, KIR2DL3, PSME2, STAT3, GNRH2, S100A3, PIK3CA, FASLG, NR1D1, PTN, TNC, KIR2DS4, TAFA1, IL17B, PRKCQ, IL1B, TCF7L2, NTF3, HLA-DRB1, EIF2AK2, IL17RA, IL1A, PPY, MALT1, AR, GRN, PSMD1, CALCA, NDRG1, ROBO3, PNOC, NDP, NR5A2, PSPN, DCK, NPR3, FPR2, SBDS, SKIC2, PPP4C, ESR1, IAPP, MC4R, CD3D
